Gene lists read by software from the paper's tables and supplementary files (Rummagene). Names were converted to human gene symbols, whatever the organism studied; row order is not kept.

Genes (8): PRDX5, SUCLA2, APOA1, PDHB, GPX4, ACRBP, RAB2A, ROPN1
Column: 12864_2014_Article_6784.pdf-2-Symbol; 12864_2014_Article_6784.nxml--Symbol
Caption: A total of **2**  Differentially expressed (>3-fold) proteins identified by ESI-MS/MSROPN1PDHBRAB2APOA1SUCLA2PRDX5ACRBPGPX4AWNLOC733605

Paper: PMC4287242
